Gene lists read by software from the paper's tables and supplementary files (Rummagene). Names were converted to human gene symbols, whatever the organism studied; row order is not kept.

Genes (10): DNAJA3, HLA-DRB1, CDC37, CAMK2D, CD44, PRKCD, HLA-DRA, GBP1, PARP9, JAK1
Column: ppat.1008412.s003.xlsx-Upregulated_Pathways-interferon_gamma_mediated_signaling_pathway
Caption: GO enrichment analysis. The list of proteins analysed in each pathway is shown in **S3 Table**  Protein lists generated from GO analysis of bat and ferret host proteins used in contingency analyses.(XLSX)  Click here for additional data file

Genes (14): TOLLIP, PSAP, B2M, ARSA, STING1, CD59, S100A11, SNAP23, S100A8, CNN2, TINAGL1, S100A12, SLC44A2, TMEM63A
Column: ppat.1008412.s003.xlsx-Upregulated_Pathways-neutrophil_degranulation

Genes (6): FYN, GRB2, PKN1, CDC42, CAV1, HLA-DQB1
Column: ppat.1008412.s003.xlsx-Upregulated_Pathways-T_cell_costimulation

Genes (8): FCER1G, PSMA8, VAMP3, ERAP2, B2M, PSMD5, PSME3, SNAP23
Column: ppat.1008412.s003.xlsx-Upregulated_Pathways-Antigen_processing_and_exogenous_peptide_antigen_viral_MHC_class_I

Genes (43): PGAM1, ITGAV, SYK, PSMB7, LAMP1, DBNL, ORM1, S100A11, PTPRJ, CHAMP1, CNN2, FABP5, HP, PSMD7, LTA4H, NRAS, PSMC3, VAPA, PRKCD, C3, GLA, EEF2, VAMP8, GNPDA1, SFTPA1, DYNLT1, WDR1, PRDX6, XRCC5, ADAM17, CD44, SNAP29, TIMP2, ACTR1B, SPTAN1, GYG1, PLEKHO2, GSN, PYCARD, FTH1, S100A8, CSTB, PPIA
Column: ppat.1008412.s003.xlsx-Upregulated_Pathways-Neutrophil_mediated_immunity

Genes (7): B2M, TINAGL1, RSAD2, S100A8, PRKCZ, FCER1G, MIF
Column: ppat.1008412.s003.xlsx-Upregulated_Pathways-Regulation_of_cytokine_production_involved_in_immune_response

Genes (24): DNAJA3, NCK1, LAMP1, HLA-DRA, PAK1, EFNB1, S100A8, HSPD1, PRKCZ, PYCARD, CD81, THY1, PIK3R1, HLA-DRB1, ANXA1, IL18, SYK, CSK, CAV1, AGER, CD46, GATD3, INPP5D, YES1
Column: ppat.1008412.s003.xlsx-Upregulated_Pathways-positive_regulation_of_lymphocyte_activation

Genes (20): HLA-DRA, YES1, PYCARD, PIK3R1, CD46, DNAJA3, HLA-DRB1, CAV1, HSPD1, EFNB1, AGER, SYK, PRKCZ, CSK, IL18, NCK1, GATD3, ANXA1, PAK1, THY1
Column: ppat.1008412.s003.xlsx-Upregulated_Pathways-positive_regulation_of_T_cell_activation

Genes (17): PTPRJ, NCK1, CSK, UBB, PSMD7, PSMA4, PSMC3, PAK1, UBE2N, PAWR, GBP1, PSMB7, THY1, HLA-DRB1, INPP5D, PIK3R1, HLA-DRA
Column: ppat.1008412.s003.xlsx-Upregulated_Pathways-T_cell_receptor_signaling_pathway

Genes (6): C3, CFI, CD46, C5, HLA-DRB1, C1S
Column: ppat.1008412.s003.xlsx-Upregulated_Pathways-humoral_immune_response_mediated_by_circulating_immunoglobulin

Genes (34): BAG6, UBQLN1, PSMB5, PSMD5, PRMT5, CREBBP, CLU, THEMIS2, CD14, C8B, GPLD1, PSME3, PSMB9, ITGAM, PSMD13, WASL, PSME1, BRAF, PLD2, PKN1, MYO1G, PSMD11, WASF2, CPN2, SPNS1, NLRX1, RAPGEF1, LTF, PSMF1, PSMB10, PSMD8, GRAP2, PSMB3, C8G
Column: ppat.1008412.s003.xlsx-Downregulated_pathways-activation_of_immune_response_involved_in_proteosome

Genes (6): CFH, C8G, C3, C5, C9, C8B
Column: ppat.1008412.s003.xlsx-Downregulated_pathways-complement_activation_alternate_pathway

Genes (58): SLC44A2, NDUFC2, NCSTN, LAMTOR2, ARHGAP9, PDXK, DERA, PIK3CG, PFKL, SERPINB1, SPNS1, CAB39, CYBB, CTSA, ALDH3B1, TCIRG1, PSMD11, CPPED1, DSP, ATP6V1D, ITGAM, ADAM10, VAMP2, MANBA, PSMD13, ANPEP, OLFM4, MIF, MPO, GOLGA7, ATG7, PTPRC, ALAD, PXDN, NAPRT, HGSNAT, ASAH1, DPP7, HMOX1, CD14, EPX, COMMD9, CLU, IQGAP2, LTF, DDX3X, DNASE1L1, CTSG, SLC27A2, UNC13D, MMP9, APRT, KPNB1, CTSZ, GLB1, PAFAH1B2, RAB5B, RAB4B
Column: ppat.1008412.s003.xlsx-Downregulated_pathways-myeloid_activation_involved_in_immune_response

Genes (18): PML, VPS33A, STAT3, G6PD, WASF2, MMP9, EPX, ITGA2B, MIA3, SMAP1, CREBBP, SFXN1, LTF, DMTN, CD74, MB, EIF6, NF1
Column: ppat.1008412.s003.xlsx-Downregulated_pathways-myeloid_cell_differentiation

Genes (27): FGA, CPN2, LBP, VTN, C6, C1R, MASP2, MBL2, CPB2, APOB, C5, GPLD1, C9, PGLYRP2, C1S, PROS1, C4BPA, C8G, CFH, C1QC, C3, C8B, FGB, CLU, C1QB, PAG1, MASP1
Column: ppat.1008412.s003.xlsx-Downregulated_pathways-activation_of_immune_response_involved_in_complement_pathways

Genes (20): PROS1, C9, C8B, C1R, C3, C1QC, CLU, C4BPA, MBL2, C1S, MASP2, C6, C1QB, C8G, CFH, MASP1, C5, CPN2, VTN, CPB2
Column: ppat.1008412.s003.xlsx-Downregulated_pathways-Complement_activation

Genes (5): FBXO7, C1QC, NF1, APCS, PGLYRP2
Column: ppat.1008412.s003.xlsx-Downregulated_pathways-Negative_regulation_of_leukocyte_differentiation

Paper: PMC7145190
